Paper: PMC12721125 (part 69 of 164)
Source: Rummagene, which extracts columns of genes from supplementary tables. Genes are given as human symbols even where the study used another organism, and not in the table's order.

Column: peerj-13-20467-s006.xlsx-c5_go_v2023_2_Hs_symbols-Unnamed_183
Genes (891): PLPP3, TGFB1, SENP2, TCF21, GPAM, CLEC4E, RYR1, SPHK1, SLC35C1, CALM3, CCN1, FYB1, KLHL25, EIF4G1, DHDDS, LAMB2, HLA-DPB1, CCSAP, DNAAF11, SLC4A5, IFNL4, BET1L, EMX1, GJB1, KCNN4, EPHX1, PRCP, COMMD9, SPP1, NPPA, PTK6, IL12A, OXTR, NTRK3, CCL4, EPB41, PPIL3, DMTN, LGALS4, TIAM1, SMARCE1, CBARP, PSEN1, LGALS3, RAC3, CEP131, TBC1D10A, RAB11FIP3, MAPK9, PJVK, RAB11FIP2, FLOT1, SLC12A2, PAPSS2, MAP2K7, PLPP4, FGF10, SV2B, USP8, NPHP4, MAP1B, GRB2, PELI1, SPTAN1, TEX14, SLC6A4, PRKCI, UQCC3, CALM1, MACF1, POTEF, NR2E3, FAM107A, DCAF1, CD164, MYC, GABRB2, HSPA1A, RHOBTB2, RPL6, DSTYK, PAX6, CARTPT, DEFB125, CHD9, KLK3, SEMA5B, PRKCB, CIB2, POLR2I, TLR6, DDIT4, PDGFB, GRM2, LUC7L3, PLAA, HAND2, EFNB3, MYLK3, NDUFC1, SF1, KRAS, IL7R, NODAL, VASH1, GCLC, TNNT2, SOD1, REG3A, TUBG1, SLC47A1, ILK, GDF15, MTA3, NEURL4, WHAMM, PLBD2, TRMT61A, RGS11, MRAP, ACKR5, CCT4, CDKN2C, CD81, CRLF1, H2BC1, EFTUD2, COQ8B, F2RL1, CAPZB, APOC2, PSMA6, COPS2, DKK1, PIGU, BRCC3, HS6ST3, PKHD1, CARD14, SCUBE1, CAV3, RRP1B, MYOC, NPB, FZD2, GATA6, GHSR, EXOSC8, C1R, CNPY3, SPTSSA, CRIPTO, CRYBA1, PCDHA10, SMAD2, CFAP97D1, CDC23, CDC42, IKBKG, CD86, CSRNP2, RBP4, TEKT3, HOATZ, SMCR8, CHI3L1, LEMD3, RBPJ, DUSP1, RPS9, IL4, FLVCR1, FZD7, DCUN1D1, DRD1, ZNF423, TMPRSS11F, RBM42, M6PR, CYP27B1, CPLX1, FOXS1, PPL, WDR81, THRAP3, HYAL1, DOT1L, PLK3, KIRREL3, BID, LPCAT3, UMOD, ROBO2, WTIP, NME6, DUXA, HPCA, CNTRL, NCALD, CRKL, CEBPG, PKN2, ROCK1, USP15, EFL1, EEF1G, CLN5, WNK1, CCDC39, CRIP1, B4GALT5, HNRNPH1, LIN7C, CTSZ, BAK1, KLK15, GP6, DDX25, MAPRE2, ZBP1, SMARCC1, MEGF9, MARS1, NFATC4, PER2, RPS19, SIRT7, ZNRF3, PDGFD, SYK, DYNC1LI1, SREBF2, PLP1, PRPH2, FOXH1, LRRC19, TAL1, NUP93, RSPO2, DNMT1, GFRAL, NR1H4, SNX9, TRIM6, CDS1, MAVS, PTCH1, CYP4A11, NR0B1, MOSMO, IQGAP2, FNBP1L, TAF1L, CTNNB1, ROBO3, FYRD1, GPHRA, FAP, CELF1, PTK2B, ZC3H12A, PIGY, ZYG11B, PRDM1, DKK3, KAZALD1, CNNM4, GRM1, TYW1, CEP290, PPP2CA, MX1, HOXB13, MMD2, RIMS1, GSK3B, SPTBN1, RTP3, SFMBT1, UBE2D2, CHCHD5, ZMYND8, DAB2IP, CLSTN2, FGFR2, CREB3L3, FECH, HLA-G, RNF13, ITCH, CLTA, DCLK2, COPE, NKX2-3, KCNC1, NKX3-2, PDE8B, ERCC3, IL36B, GALK1, SLC4A10, IFT74, ATP2A2, MTERF4, FNTA, RUBCN, MTA2, YLPM1, PDCD6IP, MSH2, RBBP8, G6PD, LACRT, STAT5B, TNFRSF1A, DGKG, H2AZ1, MBLAC1, ZWINT, CHRNB1, CNTN2, PPARGC1A, MPHOSPH9, HSPB1, MAP1A, EPN1, DEK, IL17F, DUSP9, NOS3, KPNA1, SYTL4, LYN, FARP2, KCNA4, STK39, TFRC, NLRP12, SIRT1, TP53, UTS2, USP25, HTR1B, NTRK2, IAPP, CEBPB, CDC26, SPRY1, CPEB3, GBP2, LEP, LOXL3, RAF1, KMT2D, DLG1, SYT7, IL23R, IHH, PLGRKT, MAP2K5, TSSC4, FLNA, CTSF, SACM1L, H2AC25, INCA1, DOK1, UQCRQ, NOD2, ISCU, NDUFA13, FOSB, RAB8A, MAP3K13, SNX33, HMGCS2, COL28A1, UBE2N, SPG11, CSF3, SP1, OR2J1, VCP, ZBTB1, DOCK2, TPR, WBP2NL, PRDX2, NRDE2, FOLR2, DST, CAD, PDE6D, GRM7, CFAP20, CNOT7, ERBB4, MLLT3, MKKS, CALHM6, FZD10, TRMT61B, UVRAG, SMC6, PLA2G5, TIGIT, EPC1, CAMK2G, CORO2B, MME, CPLX4, SERPING1, CD38, PGA5, GHRH, PSMG2, HCN3, RDH10, ETV2, GEM, GPR108, CNP, ENPP7, PGD, FOXI2, CRY1, GNA13, SLC1A1, SIRT6, SSRP1, ROCK2, EFEMP2, WRAP73, CFAP53, CNGA3, HSPA8, GNB5, KIAA0319, SEPHS1, KLRC4-KLRK1, CHMP1A, ULBP2, GLCE, RELB, PALS1, OGT, IL34, PCSK1, MAT1A, COL8A1, SLC15A4, ALG12, CEP43, SGPL1, C12orf57, CLOCK, SP3, DOLK, SVEP1, LCE3B, GLI1, WFIKKN2, PPIB, LIPG, CDKN1B, EIF5, TNP2, CASQ1, IL6, FBLN2, NSUN2, CD6, USP44, MAL, CLDN5, CCNYL1, PRKAA1, SRC, PTK2, RPS6KA6, SMAD3, CCDC88C, SOX14, GUCY1A2, SETMAR, EIF2B5, UFM1, GRIN2A, CD28, MYOCD, MIF, ERCC8, PXN, BCAT2, EREG, SFRP1, IL15, NUDT1, IRGM, FGF19, COX8C, HAUS1, PPARG, CCDC80, CYP46A1, SLC12A3, TTC17, RTN4IP1, PTAFR, STAC3, NDFIP1, MAST2, BEST3, CLDN11, DUSP29, TRAF2, FBXO22, FOXA2, FASTKD1, PIM1, SRF, NR4A2, SERPINI2, EZR, VHL, MDM2, KCNB2, MSH6, CALY, CRNN, HIGD1B, HSD17B10, SRPX, RMI2, KIF22, GRIN3B, TRAF6, RNASEL, OR4A16, NCOR1, KLF4, IQGAP1, IRS2, PEX5, CCND2, FGA, HCK, DLG3, PRKDC, SEMA6D, CD47, LARGE2, BTG2, CCR7, DAW1, CALCA, EXOC5, SLITRK6, NPEPPS, IL27, PBRM1, PARK7, RAP2A, PTPN2, EFCAB7, JAK2, ZHX2, WNT16, DOP1B, LIMK1, CORO1C, IL5, IL2RG, NOMO1, SLC9B2, CAB39L, WNT5A, EMP2, STX1B, F11R, SMAD9, STEAP2, PHLDB2, TLK2, CPNE3, TAF6L, RCBTB2, RAN, IL10RA, SYT9, TRIM68, FER, COX6B1, FGD3, RAPSN, CHMP7, LAMP5, ELMO3, ELOVL6, ITGB3, TCAP, CACNB1, CBFA2T2, MPC2, CAV1, STAM, CTSH, TTN, TREX1, BRCA1, CLIC4, FGF8, CCDC88A, POLQ, ATP6V1E2, CD79A, IFITM5, HAUS7, OGDHL, UCP1, SYT4, CCT2, CACNG1, GAS2L3, RHOA, NTF3, TPCN1, STX4, SLC4A8, NSMCE3, SLC35H1, IFNA16, DCXR, OSBP, CACNG7, CMA1, IL33, TNF, BBC3, HLA-DRB3, GPR65, FAT3, HOXB8, IPO8, DCUN1D3, VGLL4, NPS, IL7, CEP295, TGFBI, CHRNE, SGPP1, DDX6, BMI1, HDGFL2, PLN, CXCL17, NTF4, COL4A2, KAT2A, PIK3CA, CAMK2B, TSPAN33, DGCR6, SGPP2, CRY2, SESN2, SLC7A1, EXT1, LGMN, MACROH2A1, STX3, CTCF, CACNG3, TCP11, SPATA17, MRM3, UGT1A4, CLU, GLMN, PTHLH, PAM, DLL3, ERCC4, LEF1, KLHL20, B4GALT3, KRT79, PML, GPR68, PUM2, CEMIP2, C8A, UNC13D, EGFR, CDKN2A, RAB13, SREBF1, CLDN15, TGFB2, PDPK1, TM7SF2, PSMD9, CXCL12, SEMA4C, HLX, STAU2, PATL2, UGT1A9, KANK2, KRTAP9-8, SGCD, GAK, MAPKAP1, MPIG6B, F2, NECAB2, RAC2, LRRC7, PAXIP1, CHGA, HOMER2, OBSL1, KLHL3, GSPT1, TRMT1, ERBB3, RB1, DHX33, ATP6V0C, PRDM12, BAAT, YEATS2, MTOR, WIPF1, DACT2, MECOM, SPINK6, GRIK1, NEDD4L, DISC1, FGF23, TESK1, GOLGA2, NUMA1, SLC38A3, SRR, MRE11, YIPF7, PRKAG3, TUBB8, SNCA, HMGB1, CAMK1, CD160, GRIN2B, RAB33A, NKD1, MAPK8IP2, MCU, GNA11, SV2C, GRB7, BRMS1L, EHD1, NCBP1, EMC9, AURKAIP1, IDH3B, GPER1, ULK2, HRAS, KCNG2, GPR35, NBN, SOX4, CHP2, CCPG1, SMARCB1, FEZF2, CALM2, PARVA, CNOT4, WDR76, SDCBP, JAM3, GOPC, VPS4A, GPSM1, HSF2BP, DLL1, WASHC5, SMYD3, ZMPSTE24, CRYL1, SUN5, ISG15, DCLRE1A, FGF13, PINK1, PRKG2, DTX3L, CIB1, TFF3, SLC26A11, INSC, STC1, SNX5, CSNK2A2, PRKD1, MAN2A1, ITPA, CYP27A1, CBFA2T3, MN1, CECR2, TNRC6A, TAF1, UCP2, TSC2, OR13C3, NECTIN3, GLRB, IFT80, FOXP1, CCND1, CYP1B1, KCNJ6, FAIM, CYP2J2, MECP2, HOXB3, PKP2, PIK3R2, RBX1, SLC10A5, EOMES, BIRC5, MAP3K12, KCNH3, LRP5, GNMT, CCL28, CATSPER2, STXBP2, NOTCH2, OR2T33, MYO1E, RANGAP1, SLC27A4, HLA-DQA2, DIO2, EAF1, TNFAIP3, SEMA5A, FGB, RNF128, DRD2, BCAP31, RNF183, NTRK1, JAK1, ARL5A, IFNA7, DCAF4L1, HAAO, PRKAR1A, FTO, SLC8A1, SCN4B, OR2D2, NOS1, PTPRC, RAMP3, LIN7B, NRP1, SOS2, SLC8B1, NUP85, ZRANB3, CXCL13, SETDB2, EPPK1, ENTPD5, MEOX2, PIK3R3, TP73, TACSTD2, FGL2, DAOA, TMOD2

Column: peerj-13-20467-s006.xlsx-c5_go_v2023_2_Hs_symbols-Unnamed_184
Genes (898): FBXW11, EIF4G2, KLK5, COL2A1, NR4A3, TMPRSS12, KLF5, NUP93, TEPSIN, USP47, FLRT2, MYO5B, SRD5A1, SNX18, HIGD1C, CNR1, STON1, SPTBN1, HSPB1, GCNT3, CLEC3B, PIKFYVE, MTOR, DCLK3, CRH, PHF10, GRSF1, MRPL20, USP7, NDUFA2, WNK3, CCDC40, HMOX1, SPG7, GJB2, RBM44, DPF1, RUVBL1, SYK, STX4, MCCC1, PDX1, CSNK2B, GPER1, GSN, SLC9A4, NUMA1, WWTR1, GRIK2, TRIM27, NKX2-5, HPF1, TBXAS1, CYP4F12, RSPO3, MDFIC, EREG, FBN1, TYRP1, PTPN13, XIAP, GPAT2, WASHC1, FOLR3, RFTN1, NUDT2, CALM1, PEX5L, LOXL4, MPP2, KARS1, CNOT6, GRM7, DVL2, SLC26A5, LTF, YPEL5, PRDX3, MAP3K13, CNP, XBP1, PVALEF, CRIPTO, LHFPL4, NECTIN4, MSH4, USP9X, CCND3, PTPN1, SEPHS2, CALM3, CATSPER3, RHOC, IGFBP1, RCC1, CLTC, SMAD7, MAP3K10, PDHA1, CADM4, RIN3, NPFF, NOMO3, SPINK7, RELB, YKT6, PKN1, CHRNA10, TMOD3, LAPTM5, SGCB, POLRMT, IHO1, SIRT6, SYN1, ERN1, SPINK1, CAMK1D, TCP1, PIGZ, WNT5A, RAB8B, CCDC88B, GPR183, RNF207, GBX2, DYNLT1, SCN5A, PIK3R4, GET4, PIK3R1, DACT1, SLC13A3, RNF13, CXCL13, RAB13, WDR91, HLA-DQA1, SPTSSB, IRAG2, CHRNB2, WNT1, MAGT1, CHTF18, SPN, SOX2, STXBP4, PRDM13, LCK, SLC8A3, HMCES, TRIM15, WFDC1, RRAGC, CACTIN, PTCHD3, SPOCK2, JAML, ELOVL7, CAVIN3, SLIT2, RTP4, CDC42SE1, COPG1, CLEC4F, PEX13, CCT5, PDGFRB, NTRK2, DEDD, DFFB, CFTR, FIGLA, TWF1, DEFB126, CNOT12, EXOSC9, WAC, TNIK, GREB1L, MAB21L1, IL27, FRZB, EEF2, FHIT, FGF14, BIK, DKC1, WWC1, SLC12A4, NSRP1, IDH3G, GUF1, ATP2A3, DUSP3, CEACAM1, NR2F2, MPV17L, BCKDHA, ZIC1, LGALS1, MPEG1, SUMO1, RASA1, ESR1, FGG, GDF6, TNFAIP1, CHMP1B, CSK, LAMC1, MUSK, CRX, TCP11X1, UCN, SSBP3, KRT80, PCDHA11, TMEM39A, CRYAA, CDKN2D, SDHAF2, PRKDC, PGP, FZD3, CPOX, TPCN2, LEFTY1, ATP6V1G1, TYMS, FOXL1, ENPEP, CPEB3, FOSL1, HBS1L, DLG1, HOGA1, ID2, CORO1A, CD1A, CYLD, NLRP3, ICE1, SFTPD, PBRM1, NCBP2, RGS12, IL6, CDH1, CEP57, MTPN, PTK2, GTF2A1, JAM3, CD79B, SPTBN2, CSN2, DLG4, NR4A2, KLHL3, BTK, BCL2L1, MMRN2, STK11, RAP1A, MCUB, ALG13, DNAJA3, DCLRE1B, CAMK1, P2RX1, NLRP1, EIF4A3, F3, CAMK2D, SMC1A, PRKCE, VCL, KLRK1, HSD17B12, NCKAP1, FBLN5, ZDHHC8, MEF2C, GREM1, COLEC10, VPS4A, SMARCC1, ITIH1, RHOG, RAD1, PRNP, KLHL40, PCID2, BRD4, CCDC136, BRD7, FASTKD2, CCN2, APOC3, RAB33B, FMR1, CD74, CEP135, COPB1, TIPARP, NPM2, TMEM131L, CX3CL1, DTNBP1, NRG1, PPP1R7, CTSH, CTNS, EIF2AK1, TMEM108, DCAF1, SYNE2, ROBO4, TNFRSF14, ATP6V0D1, NUP107, POLR2J, RACK1, SOCS3, KRAS, CRY2, RYR2, PCDH7, IL18, IFNLR1, TUBGCP4, CHRD, PTK2B, IL6R, FGFR3, NRP2, IL34, KCNJ8, PXDN, DRD2, FHL2, HSPA1A, CEP44, CD1D, LSM14A, PRKCI, TNFSF18, NR1D1, DPH1, PPP2CB, TRIP4, SLC35D1, SLC1A3, FREM2, IRF2, FGF11, DYNC1I1, MTX1, BSG, MAFA, MRAP2, TDRD12, SYCP1, SP100, GARS1, ISG20, GMPPB, PVR, USP26, SLC47A2, MACROH2A2, SLK, RPSA, JAK2, HSCB, RBFA, CSF3R, MTNR1B, GNAS, CRY1, STX2, FBLN1, TRIM62, PDYN, TRPA1, SLF1, TRMT10A, GRM3, SLC4A9, RAC1, CLRN1, MYC, TOGARAM1, CYP24A1, MYMK, KAT2B, DAG1, ZNF675, RAPGEF2, DUSP1, LAPTM4B, UGT1A5, KCNH1, GPSM2, ERCC1, PLK1, NUMB, ZZEF1, SQSTM1, VAMP2, TEKT4, TCAP, DTNA, ILK, DHX34, TSG101, GALM, DAB2IP, SLA2, IL12B, UBE2D3, PIK3C3, FANCI, INCENP, OR4A47, FBXO8, NUP98, INPP5D, CHMP4C, METTL21C, BBIP1, CIDEA, CD47, ELANE, CNTF, RAET1E, CTCFL, RHOH, RB1, CSRNP3, CEP290, DDR2, DUSP22, H2BC10, TUSC2, IL6ST, DHFR, SEMA7A, LIN7C, CPT1A, RPL7, CARD16, KCNA5, ERFE, SNCA, MNAT1, CEP63, OLIG2, NUPR1, SUGT1, PTEN, KANK3, CRIP2, NLRP2, NELL1, CPNE6, F2RL1, NDUFC2, CNTN4, RPS21, MCAT, MARCO, MYO1E, TRMT61B, CNTROB, H3-3A, DRC4, NFX1, TNF, MAPRE1, PTPRS, KCNQ1, LRFN1, FURIN, NDNF, VIM, MAG, MAP1B, CCR1, CD101, TRIM32, FOXJ1, FOXI3, TRAF3, EXT2, MX2, SPSB4, TFG, SYT5, SMAP1, IPO9, CXCL17, IRAK1, CXCL6, EGR1, KIF23, CPNE4, RBPJ, LEPR, NCBP3, SLC8A2, PGC, PTGES, SIRT4, CATSPERQ, IL7R, MSMP, KLKB1, CAMK2N1, PREX1, MAP2K5, MAP1LC3B, CALR, CASQ2, SIRT7, HAUS8, FGFR2, EIF4E, MAP6, GRIA1, TEC, DLG3, SFN, BMP2, GJA1, KIDINS220, MAPT, CBL, DCAF13, SEMA4D, EP300, CLEC16A, TACR1, IFNA17, TREX1, SYTL4, CLSTN3, NETO1, MYO6, HRAS, XRCC3, PTPRA, MYO9A, GNAZ, ESAM, SMCR8, CYP2J2, CHRM1, RUBCNL, OPRK1, MKS1, UGT2B11, NPRL2, ULBP3, PDGFD, CRYAB, DOCK8, STBD1, OR13C4, MBTPS1, MAPRE3, ZFYVE19, RNF185, SLC7A11, CTSK, MTBP, NPC1, BIRC7, GPHRB, VASH2, GUCY1B1, GIGYF2, HLA-DQB1, PCBP4, SPRY2, CEP250, DYNC2H1, TBCE, CYP2S1, OR2D3, NEK10, FREY1, LGALS9, DLL1, PYCARD, IL33, HAUS2, MAST3, PKP4, STX16, CNBD2, HLA-DRB4, CORO2B, PMF1, GNG2, NSMCE4A, PRKAA2, PMPCA, IFNA8, LDHC, LETM1, PNPLA8, CACNG8, PDE9A, FGR, EVX1, FGF2, PDCD1, DAXX, HTR3A, GPR4, LRP5, NEDD4, NR2F1, NKD2, TYW1B, ISCU, SIX4, PIK3R3, POU3F1, ATP6V1F, PINK1, MPL, MARVELD3, GABPA, VCP, CACNG2, LARGE1, SLC35H1, GPAM, EPB41L1, EMD, ARL5B, FMN1, MTDH, CFAP206, CYP27B1, RDH11, HELT, MARS2, KLK2, SETMAR, TOPORS, SFMBT2, GPR137, AZIN1, KDM2B, OCLN, UTS2B, DDOST, MFSD2A, PPIL6, CBLN1, C1RL, EME1, RECQL, NODAL, STAM2, ERLEC1, DDB1, KPNA7, WRAP53, NR0B2, SMAD3, PIGV, NOS1AP, CD28, UCP2, OSBPL8, C1QA, GRM2, GRIN2C, CFAP54, BET1L, PRKN, PDE6G, HSP90AA1, CD86, CASP1, PARP1, B4GALT4, CDKN2B, EMB, HFE, NFKB1, SPC25, KCNH4, CARMIL1, FZD8, RRS1, IFT80, CER1, DUXB, HELB, SHOX2, TIGAR, FYN, IL17A, OR2J2, KLRC4-KLRK1, TGFB1, PIANP, WDR47, FGB, SF3A1, CCL5, SMURF1, FES, GEN1, REL, EFNA1, DKKL1, VDR, SEMA5B, POU3F2, KRTAP9-9, SELENOI, SAMM50, SMYD1, CHCHD6, SFRP1, SH3RF1, TTF2, TNNT3, SMARCA4, DRGX, DAB1, THBS1, EGR2, GBP5, SPI1, EPN2, KCND2, LPO, DIO3, DDX3X, LCE3C, CCL3, HNRNPH2, TARDBP, CCDC88C, LPGAT1, FGF21, PPTC7, CCT4, SLFN12, CDC20, CHRNG, FZD4, ZBTB16, MAGOH, NTMT1, LIPH, FAIM2, GAP43, FBXO2, PML, CLDN16, TRPV4, YY1, GPLD1, PDCD10, BEST4, NDFIP2, CLN3, DYNC1LI2, RUFY3, GABRB3, CTNNBIP1, PRLH, STAT5B, RANGRF, TAF7, TRIM28, PTGDR, KCNG3, ERCC4, ENAH, CMKLR1, HSBP1, GML, OSBPL10, SASH1, TGFBR1, PGK1, PLAA, RRAS, CELA1, TRIM36, CD34, POTEI, SLC12A3, INPP5K, HYAL2, BAX, PON1, SMYD5, C8B, CPSF6, GNAQ, ITGB1, DCTN1, CCT2, CCKAR, CELF3, HTR2A, ROCK2, SOS1, PPP3CA, FOXF1, GNPDA1, LIG4, SLC10A6, KMT2E, UBE2S, SLC9A1, SELP, SP5, SP1, CDC25A, EXOC6, DDX1, DLX1, SLC38A4, PRKCA, RLBP1, TP53, HCN4, BACE2, MAN2A2, UFSP2, SLC4A1, ISG15, COX7A1, RAB11FIP5, DDIT3, CD8A, WNT11, FGD4, NCK1, DHH, HPS4, DCAF4L2, CLDN12, SWAP70, IL4, PTPN11, NFATC4, GH1, PPIA, HOXB9, B4GALT6, GRAMD2A, NPY5R, UGT1A1, RAB14, FEM1B, STXBP3, REG3G, WASL, VPS35L, PLEC, SPARC, ZNF516, CAMSAP1, POT1, DCUN1D2, GRM1, DNAAF2, H2AX, CACNG4, SV2C, CHRNA4, GRN, CD109, COL5A1, NR3C1, SERPINH1, COX15, EAF2, CDC27, SEMA6A, FGF16, OR2T34, SREBF2, DSTYK, PLCB1

Column: peerj-13-20467-s006.xlsx-c5_go_v2023_2_Hs_symbols-Unnamed_185
Genes (906): CPTP, ATP6V0D2, CTR9, KLHL4, CSNK2B, RAB27A, TH, CERS1, LEF1, NCK2, CD19, NUTF2, TRIM67, MCCC1, EIF4EBP1, HSPA8, POLR2A, MBP, NR5A1, NKX6-1, PPARGC1A, CHRNA7, RELA, IL33R, SERPINA1, H3-3B, BRD9, MARK2, PON1, RAG2, KRT1, EFTUD2, CCDC57, NMT1, STXBP5, CFAP58, FSIP2, DUSP10, CNTN1, POLE3, OR2J3, CILP, CDC34, CDH11, RAB34, PRKD1, TRIM10, MAGOHB, CASP3, ITIH2, MC4R, CTNNB1, PPP4C, IFNA2, DISP3, MMP14, NET1, MRPL44, GABRG2, EXT1, SMC1B, HINT1, PDE6H, ELAVL4, PIN1, CDC45, HOXC9, VEGFB, PPP2R1A, TSLP, FGD5, MYO6, PKD1, FRMD4A, FRS2, WDR62, SMARCC2, TELO2, RAB1A, DPF2, PTPRD, HMGB1, DAZAP2, ETV5, MYD88, CYP4F2, BAD, FBP1, GNPTAB, SLC39A8, KCNJ8, RAB14, EME2, RAET1G, ITGB3, RECQL4, KCNQ2, TEX101, PAFAH1B1, SOCS3, KLF6, NCK1, PFKFB2, LTA, SEMA6A, LIPA, NLRP6, CRHBP, SIDT2, ENO1, CACYBP, QRICH2, DVL3, PRKCH, DSCAM, TDRD9, SMAD3, NUP153, PIGW, CEP57L1, MPO, PTGDS, SEMA4D, SPINK5, P2RY1, CCT6A, JAK3, DYNC2H1, RAP1GAP, SOS2, WASHC2A, PTPRJ, SIX1, POTEJ, RANBP3L, C1QBP, DCD, MAP3K7, FAM107A, RAP1GDS1, ZBTB48, DSE, TESK1, PRKAG2, OR13C5, PCNA, TAT, PPP1R8, TNK1, STX3, CCNY, PLOD1, LGI3, TRAT1, STAT1, FITM2, NCKAP1L, BST1, DAPK3, NR1H2, IL4I1, TGDS, GINS1, SH3YL1, PPP3CA, E2F1, TIPE2, IL6, TOB1, MSH5, MTX2, CRYAB, EPB41L2, DLX1, DUSP4, GSK3B, RETREG1, ENKUR, DNAJA1, POU4F1, RARA, LRP6, MCC, UBA5, PTPN11, SLC10A7, TYW3, TMOD4, GRIN2D, NR2F2, COLEC11, SBF1, TAF9, CRB3, ITGAV, EGR3, SLFN13, SCIMP, SPTBN4, CD8B, ENPP2, HIGD2A, TRMT9B, CAMSAP2, WNT4, TGFBR1, PRKAA1, CDKN2C, COL5A2, FLI1, GID4, GTF2A2, TRPC4AP, TKTL1, PDIA3, RICTOR, CERS2, LIN7A, NOTCH1, CNTN5, PCSK4, KCNG4, ID3, BGLAP, CPNE5, PRPF40A, SMAD7, DCBLD2, CIP2A, DYNC1LI1, RNF186, FGFR4, SERTAD2, CELF4, MYO9B, CER1, BMP2K, CPS1, HSD17B12, GRM5, WNT7A, KRT81, LONP1, GFRA1, IRAG2, ST3GAL1, USP38, B4GALT7, GZMB, GSDME, GH2, SLC26A6, SRCAP, PBLD, FOXO1, NANOGP8, TF, SYCP3, CDC25B, CYBA, SPINK8, DTNBP1, TFRC, WNT16, PENK, EEF2K, DLK1, CCL13, NPFFR2, RBFOX1, PF4, FGF10, NMNAT1, KIAA0319, ZIC3, ITGA4, SNAP29, IL9, GPR137B, RNF207, CASR, XPNPEP1, CCR2, GIP, CREB1, FBN1, OSER1, SFRP2, BCKDHB, PLEKHM1, UTS2R, CHRNB3, SOX9, IL7, FADD, LDLR, CLRN2, RUFY4, ATP6V1G2, DRD3, VPS9D1, CDKN3, DCLRE1C, GPNMB, ERAP1, DCUN1D3, MAB21L2, RCC1L, PTPN3, CNR1, KCNH5, ZFYVE26, PELI1, IL36B, FGF20, OSBPL5, SLC8A3, KANK4, LDLRAP1, HSD17B10, GSK3A, RYR3, XPO1, MTTP, SPI1, SYBU, MAP2, CFAP221, F2, TWF2, FZD7, CSNK2A1, SPTBN2, GALT, CACNG3, HSPA1A, VEGFA, IST1, SUN1, NUP98, TRPC5, STC1, GRN, FAM162A, LARGE1, TARDBP, LCE3D, IFNW1, SYN2, GPR137, SLC38A5, EGR2, ERLIN1, SREBF1, MAP3K14, RBIS, GRIK3, TREM2, UBE2D4, THOC1, GPAT3, CYP27B1, ATP6V1G1, ETV2, HLA-DRB5, FEZ1, CNOT6L, IL7R, LETM2, PRPH2, NOS3, CCDC92, CXCL8, SOCS4, S100P, SCN7A, FGD1, UGT2B15, RNF130, FGF12, SRD5A2, FANCL, ETS1, FZD4, CLEC4G, MAPK7, SWAP70, NIPBL, NOS1, H2BC11, PPID, POU3F2, NCALD, CLDN14, GJA10, RAB11FIP1, SEMA6B, FSTL1, IGF1, CRYGB, CD200, MBLAC1, OR2F1, HRAS, WDR5, ELAVL1, TRIL, MTBP, LILRA2, HLA-DQB2, LEMD3, ZZZ3, CHMP2A, CD14, GABARAP, MAP3K11, PHF2, RAD21, SEMA4F, MBL2, LRFN3, ISLR2, CATSPER4, TBX21, LYZ, CHCHD7, NEUROD1, MKKS, TXNL4A, HSD17B8, IRAK2, NEU3, C1S, KRT19, CX3CR1, PLN, LETM1, ROCK1, PTPN2, MAD1L1, CKAP5, TMEM259, VDAC2, CFAP119, CRYBA1, TCF7L2, RPL7A, EIF6, OSM, CMTM6, RYR2, RHOJ, MOG, NGDN, PYROXD1, RTP5, GRB2, SF3A2, CORO6, C8G, ING2, CNOT7, KLK3, FLRT3, CSNK1D, MAST4, LAMB1, WNT11, PAK1, ERCC5, KIF13B, ZBTB46, DMBT1, CEBPA, SYT6, FOXJ1, DDR1, RELN, IL6R, ERO1A, CCN4, PYCARD, ZC3H12A, USP26, RAC1, PHB1, MAPT, MYBBP1A, FCGR2B, TP53, CSRP3, SLC35D2, CSPG5, DUSP12, PRTN3, NFKB1, GKAP1, STON2, WDR76, NDUFA3, KIF25, XRCC6, YAF2, CORO1B, EPRS1, SMYD2, HELQ, VPS4A, F7, SERINC3, SFRP1, CDC123, HTRA2, DACT2, DCTN2, NR3C2, CACNG5, F2RL2, CATSPERH, COXFA4, EVPL, WIPF3, CALM2, DEFB127, NCSTN, PRDX4, TRIM46, CLDN17, LIPI, SMARCA5, KCNIP2, CCDC88A, SMURF2, CFB, CELSR1, KLK7, RABEP1, CSRNP1, NUPR1, MEOX2, SLC7A2, DLX2, HTR3B, GRHL2, GCM1, SUPT16H, ZNF207, PIK3R4, MYH9, CLEC4D, KCNA6, XPC, GJB3, PYDC1, COX4I1, SVOP, PCID2, TAF10, GNAS, CARD8, COX7A2L, NR1H3, TEKT5, DLG4, NRTN, KIF24, CYP2R1, MGLL, CARMIL2, C1QL1, BCR, ORAI1, SARM1, GNAT1, DCAF5, PIK3R2, LPAR1, ELANE, TRIM68, SEH1L, TNRC6A, KLHL41, SLC5A1, SMARCE1, JUP, SPICE1, B4GALT5, HNRNPH3, CAMK2G, TRIB3, ELF1, DPP4, ROM1, DEFB114, PDHA2, REG4, SLC15A2, MAN1C1, NR0B2, OR2T35, PLCG2, CAMKK2, GRWD1, MACROH2A1, SLC4A7, FGF13, CRMP1, PTGS2, CHMP5, DCAF10, NANOS1, FBXW7, ITGA2, EIF4G3, BBC3, ATP2B1, SNCA, FCER1G, INO80, RPS24, CD80, PRNP, LGALS9, TRMT10B, FOXN1, RDH12, STX10, TRPM2, KCND3, COPG2, DTYMK, BIN1, OPHN1, GFRAL, MSN, IDI1, PXDNL, GRIN1, SLC4A10, CALCA, CEP152, GOLGA2, MCCC2, WDPCP, UBASH3B, HDAC3, CCT3, SH3BP4, MAN2A1, GCSAM, EMP2, FN1, CDC42SE2, MTHFD1, ARB2A, VPS4B, INSL3, FSTL4, TSC1, NOG, TMPRSS13, RB1CC1, PEX5, BICD1, PGK2, FASTKD3, SLC24A4, KMT5A, SIRT7, INSC, ECE1, RGS14, LHCGR, MYMX, HLCS, E2F2, FZD9, SRY, NF1, GOLPH3, RIPK1, TIFAB, OTOP1, CERT1, DERL3, GATA2, SIAH2, HLA-DQA2, SMO, CD38, GRM3, IFNB1, RUVBL1, PLA2G2A, ISL1, HECW1, MYOCD, CNTN2, CNR2, DDRGK1, CYP2C8, HFE, CD1B, PBRM1, ERVFRD-1, HDAC10, CDC37, EAPP, MBTPS2, SLC38A9, TGFBR2, CD63, UBA52, FGF18, TACSTD2, PDGFRB, NSFL1C, CHRM2, GPR19, SLF2, COL3A1, MED1, DDR2, KMO, ULK1, MYB, GART, CCL3L1, CALCR, SEMA3A, CTSK, IGFBP2, CD109, PRDM14, SLC12A5, HSPA1B, DYNLT3, DDX20, CALR, TGM3, SLC4A1, DDX3Y, GPD1, GCNT4, SGF29, RPL24, NHLRC1, HOXA7, NTRK3, GREM1, NETO2, KCNJ9, CD24, SSNA1, RORA, SNX30, NIN, BMAL1, GSTA1, IL4, UBE2V1, DAB2, DNAJB1, DGCR8, CUBN, HAX1, MAN2B1, LGMN, KLRK1, FOXL2, DNAAF3, EP400, PSPC1, APOC4, MCUR1, NTRK2, UGT1A6, CLN5, TESPA1, SERPINI1, LRP1, INS, GPRC5B, CACNG4, MAS1, LOC102724560, SRSF6, PCDHA12, TSPO, TWSG1, DHX35, PTN, ERN1, PLCG1, HOXC11, EMD, OPRM1, SLC13A2, CYP2U1, SH2B3, PPP2CA, IL1A, FLNA, EHD1, RIPK3, UCP3, PIKFYVE, GDI1, PTPN1, TACR3, STOM, NLRP3, SHMT1, GSN, RBM47, LTF, TMED10, VAV1, CAMK2A, USP9Y, PRDX5, CLEC4E, TRAPPC14, HAUS3, ARL5C, SMAD4, FGR, BRD7, TNFSF18, SLIT2, POLR2J2, VAMP7, RPSA2, CEP55, STING1, DLG1, DAGLA, CBFA2T2, CBLB, BBS1, HLA-A, ORC4, WDR44, NEDD4, GUCY2C, PRKRA, HES1, RREB1, NRARP, NDUFS1, STX17, UCN, PFN1, IFNG, CGA, PLK2, HOXD13, CPT1A, PLCB1, SMARCB1, BLOC1S3, AZIN2, DPH2, SLC25A17, PMPCB, TRPC3, FLCN, COTL1, DDX10, CCL11, SRC, WNT3, REC8, HTR2C, TJP1, EXOC6B, PDHA1, CTPS1, TUT4, ITGA1, FLOT1, FHL1, NPHS2, KDR, SPPL2A, TNF, CALR3, PRKAB1, IFRD1, CD4, CLDN3, PDCL3, FIS1, MTNR1A, CCN1, NOP53, CRNN, OXR1, PRKCZ, NUCKS1, TOMM70, CLU, USP1, ALG14, DHFR2, SRI

Column: peerj-13-20467-s006.xlsx-c5_go_v2023_2_Hs_symbols-Unnamed_186
Genes (898): TCF7L2, TXNRD1, FANCM, MAGED2, LCE3E, OSBP, EIF4H, GAS2, GPAT4, ZW10, PON2, MFF, RBM4B, HLA-DQB1, LDLRAD4, NHERF1, OTUD5, LILRA4, TMPRSS15, GRHL2, CNTNAP2, NHLRC3, GFRA2, CLDN15, RAB21, DEFB128, FOXJ2, BICD1, INIP, NTF3, FLOT1, NOD2, EMP2, USP36, TP53, ETFBKMT, NTS, MDM2, SIN3A, CAMK1, FAM3B, EIF4G1, DHFR, RHOQ, POLDIP2, CAV1, DPH3, NDUFAF4, CDH13, RUVBL2, DLK2, LRFN1, CX3CR1, XPNPEP2, COL16A1, SV2A, LACC1, SCN1B, SETD3, CNGB1, CD99, RIMS1, PTGER4, CRTC3, SDHAF2, PDE12, RELB, HSH2D, DSEL, RAN, TNFRSF14, DCAF11, NLK, GSC, KLHL5, CENPC, RAET1L, PLCG2, CACTIN, NOS1AP, BNIP2, MAP3K12, FOXO1, FOS, LRGUK, PGM1, CAMK2B, IL20, LHCGR, KLK4, CTBP2, BICD2, NOCT, KRT8, PAK1, CSF1, SMAD5, MYOD1, NOG, DYRK1A, CLDN18, SUFU, CCL3L3, FOXN4, IL4, SLFN14, LIME1, LEMD2, TLR3, SAP30L, ATP6V1H, VPS11, CAMLG, FKBP1A, GHRH, DMP1, CD4, CSNK1E, CISD1, GSK3B, IL4R, GH1, PTPRK, CD200, EPB41L3, MASTL, PGRMC2, PKD2, SLC13A5, STAT1, CDC42, PPP2R5A, TMSB10, BMP10, NXF1, FGF8, CEMIP2, PDGFB, SNW1, ROCK2, CD86, HLA-DRA, CSDC2, NOTCH2, PPIA, BRMS1, CAMTA1, JPH1, GINS2, COPZ1, OXR1, HAUS4, CLDN4, SLC12A6, BRD8, PF4V1, RDH13, OSR1, MAF, TEX11, ITCH, PPP2CA, ROBO1, H3-5, GSAP, GPR132, ST8SIA1, CACNG4, OTP, SLC4A10, NMT2, FGG, ENDOG, MYO7A, GAL, PATZ1, FGF2, PPARGC1B, MAP2K4, PLEK, RAB20, FERMT1, ATP6V0E1, PINX1, PIK3CA, HSP90AA1, LETMD1, LCK, PDCD5, MARK4, PTPN2, SF3A3, NDUFS2, CNTN6, POU4F1, TTLL12, SMO, NOS2, PDRG1, NCAPD2, TPM1, STAT5B, THNSL2, CD200R1, TSPO, PLK4, CLASP1, DSCAML1, APOD, C2, TIAM1, WNT7B, EHMT2, SNX4, GCDH, DBF4, HGF, LRFN4, KIF1A, DCAF6, GLP1R, CST1, EYA1, USP10, SOX18, THBS3, SLC27A2, MMP14, EEFSEC, DLX3, FCHSD1, B4GAT1, TEX101, WDR19, LCOR, GNPTG, BBS2, SCN8A, IL6ST, ALG2, SLC46A1, MRC1, ERVW-1, CETN1, CCL1, CDON, TERF2, BLTP1, RIPOR2, CYP7A1, CACNG7, SNAP25, LHB, COL5A1, CAPN2, HMOX1, KIT, EP300, KLF7, MBLAC1, HTR3C, PYDC2, HIGD2B, LMAN1, CD40, MUC1, IKBKE, BCKDK, CEBPB, NOD1, GDF3, FLOT2, NTSR1, E2F7, DNAAF4, TFRC, RAPGEF2, WASHC2C, FGF19, SLC25A1, TRIM8, DNAJC6, C21orf91, SLC51B, PFKM, KCNH6, FCGR2B, CSNK2A2, SH3RF1, SLC7A3, CBL, FMN1, RGS16, GATA1, REM1, BIRC2, GPBAR1, DDIT3, PCDHA13, NUP133, RAB11FIP3, WNT4, CCND1, SPRY2, CILP2, GCSAML, CHMP6, LOXL2, IDI2, TBX18, PINK1, RCC2, ST3GAL2, B3GALNT1, RAB35, INPPL1, STX6, IFNE, PPP3CA, XPO5, GPSM1, TRPM4, SYN3, TRPC6, CDC25B, FOSL2, HDAC6, CTPS2, EZR, STXBP1, DEPTOR, CHRM3, BAX, BBOX1, DNAJB11, RASSF2, LACRT, LIPJ, LRRK1, SYT7, IFNG, PIK3R3, LBX2, DHX36, CHD5, CCT4, VEGFC, NR1H4, CFAP65, DGKQ, THY1, GAB2, ITIH2, GPR137B, B4GALT6, KCNA7, MMRN2, RABIF, TAPT1, S100A12, TRPC1, METTL3, DCP2, SNAPIN, CEP162, EIF4G2, DDX4, SMCR8, HSD3B7, CAMK2N1, CNTD1, CCN2, MCTP1, ERBB2, DDX21, ATP2B2, VEZT, NEDD4, MALRD1, INAVA, GOLPH3L, KMT5B, LY96, CROCC, ZNF675, DPF3, UCHL1, RNASE7, CTSK, TWIST1, CSF1R, CD14, RAB27A, CHRNA9, NEUROD2, KLHL42, PRDM15, GJB4, CLEC4M, CUX1, SLC16A1, PRKACA, SMC2, LTF, MDK, CFAP61, NUTF2, SIX2, SLC8A1, RBMX, ITGB1, GP1BA, GPD2, MED20, ELAC1, POU4F2, TXNL4B, PTCH1, SLC6A6, UBE2L3, NECAP1, CD101, KANK1, NR4A3, RGS2, TRIOBP, TDRKH, DKK3, EXT1, SERPINI2, DYNC2LI1, IMPDH2, VPS54, IPO5, MGAT1, ENPP1, FGD2, PPP1CC, SHMT2, UBB, SUDS3, PTGES3, DLX5, HAS2, SPHK2, GID8, STAT3, EXOC8, CBLC, FLT1, CALCRL, EPC1, MYO18B, SDCBP, OR4A5, GSN, HSD17B8, PTPRN, ZNF365, PDHB, MAPK8IP1, KIF14, SMARCB1, FLYWCH1, ENC1, CPT1A, SREBF2, NKIRAS1, PHB1, CHMP2B, TPPP, VAMP8, PRKD2, ITGA11, MAD2L1, EPGN, STX12, CPA3, OR2F2, FGFRL1, EIF2D, TYK2, LGALS9, EDA2R, IFNA21, METTL21C, CHRNB2, VNN1, SPINK9, CLEC5A, FZD5, RECK, S100A8, FEZ1, TRIM11, SLX1A, RSU1, MC3R, RPS25, CRYZ, MAPK1, FTO, GRIK4, RUBCN, SEPTIN4, ITIH3, RNF133, DDI1, SEMA6B, IKBKB, WASHC5, ENTREP3, SIRT1, FBN2, DCC, CALM1, HOXD3, KIF25, COX7B, FGF21, DBN1, CD300A, LARGE1, NDRG4, ARL6, RAB10, SLC35D3, SRGAP2, CREBBP, MB21D2, ZBTB20, CGA, RAD21L1, NARS1, SMYD3, EMILIN1, ITGB3, CNGA3, PHACTR1, KIR2DL4, VASP, STX1A, CLEC6A, PTK2, YPEL5, HCK, FAS, FAM209A, TRIM6, FRS2, TCIRG1, TBXA2R, C3orf38, FGF13, USP5, FUZ, TNF, ERO1B, RBM20, NR2F6, KATNB1, FGF10, CCL19, DMD, MECP2, TGM2, IL1B, C9, CNOT12, POU5F1, PIGY, PSMD10, HDGFL2, GUCY2D, CTSL, LIN7B, MKKS, CPNE6, GRM5, HECW2, NUP214, HOXD10, TASOR, CERS3, GNAT2, DRD4, ENG, SFRP2, TMTC3, GRAMD2B, IGF2, GRIN3A, CNR1, SYNE2, RAB3A, KCNK1, STC1, UPF2, DACT3, NDUFA13, HABP4, CXCL1, COXFA4, MTM1, MUC2, OR2T4, TSC2, POLR2J3, HSPA2, TBC1D20, XPC, NANOS2, ATP6V1G2, STAG1, NFIA, MYOC, SLA2, CTAGE1, SEMA3B, PXK, PPP4R2, CDKN2D, DDRGK1, EIF1, FBXO38, HSPA8, SEMA5A, KLF4, HYAL2, SPN, NOTCH1, TMBIM4, SOAT1, COL6A1, GAP43, RPS6KA5, RORB, HSD17B4, MYRIP, IQGAP1, MTX3, TGFBR2, NPPA, GATD1, PEBP1, GSK3A, PLA2G2D, PHF6, PARK7, CFC1, MARK2, VHL, DUSP19, CYBB, CSRNP2, FMR1, RAP1GAP2, FAM50A, GPR18, WNT3A, ID4, UBE2V2, RELA, OR2K2, RBM34, MSR1, SERPINA10, DDX11, ERAP1, MCCC2, TNFSF10, PRKAA2, OSBPL8, INS, UQCC2, MLST8, HSPB1, UGT2B17, F2R, HJV, UBE2D3, WIPI1, IARS1, SIVA1, GDPGP1, CNTN2, CHDH, MAP3K15, SHH, PROM1, CCT7, EVPL, SLC38A7, SPPL2B, CREB3L1, HAX1, FXN, PLOD2, DCUN1D4, DLX2, RSL1D1, CFAP107, PIP4K2A, HLA-B, COX4I2, SAMM50, KCNE1, CXCR2, DVL1, GJA4, TUNAR, TUT7, CD1C, HSP90AB1, GRN, RHOA, GJB2, GHR, CORO7, CFAP251, RAPGEF3, CAMSAP3, FASTKD5, CDC25C, MYD88, SOCS5, LNPEP, SLIT3, RAB3GAP1, BST2, USPL1, FZD1, LMNA, SMARCA2, NRIP1, RECQL5, TYW5, CARMIL3, WNT3, ITGB1BP1, CEP57, CORO1C, PPP2R1A, IGFBP4, PPP3R1, SREBF1, STC2, SRD5A1, PDP1, H2BC13, DDR2, ZNF16, RAET1E, NF1, MAP1B, PRKAA1, DOK7, BECN1, SERINC5, CHRNB4, PSMD14, NSL1, PCK1, IRAK3, PARP1, CCR7, ZNF304, ERLIN2, CDH2, DROSHA, IST1, UBE2E1, RNF5, SYN1, SSX2IP, RAD17, IL7R, COLEC10, ZBTB7B, CCL15, PACSIN1, PTPN22, CLN6, WAC, GRIN2A, PIKFYVE, CD160, YJU2, SMARCD1, KCNQ3, FBXW8, CIB1, YAP1, COLEC12, CARD9, ROR2, ERCC6, KCNH1, HLA-E, LUM, SRF, CDC73, INHBA, UGT1A7, NLGN3, HNRNPK, CYP2W1, RERE, DYRK3, TGFB3, STRN, KCNJ2, TMEM215, PPP3CB, TAF1, PRKCE, TNRC6B, DAPL1, GRM7, DGUOK, FLRT2, CD83, SUN2, MTMR6, EPAS1, HOXC4, HSPD1, CASP8AP2, SLC26A7, SH2B2, ECT2, CCK, MRPS2, PHB2, CD81, NR1D1, KCNJ10, TESC, NDFIP1, SLC11A1, CALCOCO1, LILRB1, OOEP, TNFSF4, CNOT7, KRT82, MYBL2, ZNF322, CYP2C9, DAB2IP, FADD, NHP2, DCTN6, HSPA1B, DUSP16, SLC4A11, PRKAB2, PTPRO, GTF2B, TRMT10C, GSTA2, WAS, MCU, CFD, EGFR, SRRD, PTPN11, MAN2B2, DUSP5, CCDC63, PICALM, TMED2, IGF1, NTRK3, GPS2, THEMIS, UNC13D, CALM3, DDX17, E2F2, PF4, CRP, GATA3, HES2, PDHA2, CYP2S1, SEMA6C, SPTBN5, SLC5A10, SEMA4G, CRIPT, DLG4, PANK1, SNAI1, PRKG1, IL4I1, PECAM1, RPL7L1
